Paper: PMC8457382
Gene lists read by software from the paper's tables and supplementary files (Rummagene). Names were converted to human gene symbols, whatever the organism studied; row order is not kept.

Column: Data_Sheet_1.xlsx-supplementary_Table_1-Unnamed_1
Caption: 2021; Yuan et al., 2021. Detailed information about these 14 SNPs is presented in **Supplementary Table 1**  Click here for additional data file
Genes (10): CARS1 GATA3 VKORC1L1 CASR GCKR PYGB DGKD ARID1B CD109 CYP24A1
